Paper: PMC3602113
Source: Rummagene, which extracts columns of genes from supplementary tables. Genes are given as human symbols even where the study used another organism, and not in the table's order.

Column: 1710-1492-9-10.nxml--Gene
Caption: The relation between childhood asthma and polymorphisms in CD14 was studied in 17 studies [10,12,1**3**]  Single nucleotide polymorphisms with association with asthmaCD14TLR1TLR2TLR4TLR6TLR7TLR8TLR9TLR10
Genes (9): TLR10, TLR7, TLR6, TLR1, TLR8, TLR4, TLR2, CD14, TLR9
